Source: Rummagene, which extracts columns of genes from supplementary tables. Genes are given as human symbols even where the study used another organism, and not in the table's order.

Genes (75): ABCA5, ABCC5, AFDN, AKAP10, ALDOA, ALG8, AXIN2, BCAM, CCDC93, CEACAM19, CLDN12, CLK1, CWC22, CXCL14, DDIT3, DDX17, DDX39A, DDX5, DUSP10, EIF2B5, ERGIC3, ETS1, EXOSC7, FGFR4, FPGS, FRYL, GBA2, GPSM2, GSDMB, HDAC11, HIVEP2, HYPK, IGF1, KCNC4, KIF9, KLHL23, LIFR, MYCBP2, NACA, NDE1, PARP3, PCGF2, PHACTR4, PPP1R18, PREPL, PRKAG3, PRRC2B, PSME4, PSPH, RBP1, RESF1, RGS10, RIPOR2, RNF8, RPS19, RPSA, RTL10, SECISBP2L, SERPINE2, SIRT7, SNX18, SRSF2, SSH1, TARBP1, THTPA, TMEM70, TMOD3, UBE2N, UNC13D, UTP4, ZIC1, ZNF24, ZNF250, ZNF385A, ZNF671
Column: elife-80500-supp5.xls-SupplementaryTableS5-hgnc_symbol
Caption: one transcript usage difference in any pairwise comparison of muscles (Figure 5—figure supplement 1C, **Supplementary file 5**)  The result of differential transcript usage analysis

Genes (445): A2M, ABCA10, ABCA8, ABCC9, ABLIM3, ABRACL, ACKR1, ACKR3, ACTA2, ACTG2, ADAMTS5, ADGRF5, ADGRL4, ADH1B, ADIRF, ADISSP, AFDN, AIF1, ALDH1A1, ALDH1A3, ALDOA, ALOX5AP, ANGPTL1, ANKRD2, APOC1, APOD, APOE, AQP1, ARHGDIB, ASAH1, ASPN, ATP2A1, ATP2A2, B2M, BGN, BIN2, BST2, BTG1, BTNL9, C12orf75, C17orf58, C1S, C1orf162, C1orf56, C3, C5AR1, CA3, CA4, CADM2, CALD1, CALM2, CASQ1, CASQ2, CAV1, CCDC3, CCDC80, CCL14, CCL5, CCN1, CD14, CD247, CD248, CD300LG, CD36, CD37, CD3E, CD52, CD53, CD55, CD63, CD74, CD83, CD93, CDC42SE1, CDH5, CFD, CFH, CHRDL1, CHRNA1, CILP, CIRBP, CKB, CLDN5, CLEC7A, CLU, CNN1, CNN3, COL14A1, COL15A1, COL1A1, COL1A2, COL3A1, COL4A1, COL6A1, COL6A2, COL6A3, CORO1A, COTL1, COX4I2, COX7C, COXFA4L2, CPE, CPM, CREB5, CRHBP, CRIP1, CRYAB, CSF2RA, CSRP2, CTSS, CTSW, CXCL14, CXCR4, CYB5R1, CYBB, CYGB, DAG1, DCN, DDIT4L, DES, DLK1, DOK2, DPT, DUSP1, DUSP23, EDNRA, EEF1A1, EEF1B2, EFEMP1, EGFL7, EGFLAM, EGR1, EIF3L, EMCN, EMILIN1, ENG, ENO3, ENTPD3, EPS8, ERG, ESAM, ETS1, ETS2, EVL, F8, FABP3, FABP4, FABP5, FAM162B, FBLN1, FBLN2, FBLN5, FBN1, FCER1G, FCGR3A, FCN1, FGFBP2, FKBP1A, FLT1, FN1, FNDC1, FOS, FOSB, FRMD3, FRZB, FSTL1, FXYD5, FYB1, G0S2, GAPDH, GFPT2, GIMAP4, GJA4, GMFG, GNG11, GNLY, GPNMB, GPRC5C, GSN, GUCY1A1, HACD1, HCK, HCST, HIGD1B, HLA-A, HLA-B, HLA-DMA, HLA-DPA1, HLA-DPB1, HLA-DQA1, HLA-DQB1, HLA-DRA, HLA-DRB1, HLA-E, HMGN2, HNRNPA1, HOPX, HSD11B1, HSP90AB1, IFI27, IGF1, IGF2, IGFBP5, IGFBP6, IGFBP7, IGSF6, IL2RB, IL33, IL7R, ISG20, ISLR, ISYNA1, ITGA1, ITGA6, ITGA7, ITGA8, ITGB1, ITGB2, ITM2C, JAM2, JAML, JUN, JUNB, KCNJ8, KCNMB1, KCTD12, KIF25, KLRD1, LAMA2, LAPTM5, LBH, LCK, LCP1, LDHA, LDHB, LIFR, LIMD2, LMCD1, LMOD1, LOXL1, LRP1, LRRFIP1, LST1, LTBP1, LTBP2, LTBP4, LUM, LY6E, LYST, LYZ, MAP3K7CL, MCAM, MEST, MFAP4, MFAP5, MFGE8, MGLL, MGP, MGST1, MKX, MMP2, MNDA, MPEG1, MS4A6A, MS4A7, MT1X, MT2A, MTHFD2, MYBPC2, MYC, MYF5, MYF6, MYH1, MYH11, MYH2, MYH7, MYL1, MYL11, MYL12A, MYL2, MYL3, MYL6B, MYL9, MYLK, MYO1B, MYOC, MYOM2, MYOZ2, NACA, NDRG2, NET1, NHERF2, NKG7, NOSIP, NOSTRIN, NOTCH3, NOVA1, NPDC1, NPM1, NR2F2, NRN1, NTM, NTRK2, NUAK1, PABPC1, PAX7, PCOLCE, PCOLCE2, PDGFRA, PDGFRB, PDGFRL, PDLIM1, PDLIM3, PDLIM4, PERP, PFDN5, PFKM, PGF, PGM1, PHLDA2, PI16, PILRA, PIM3, PIP5K1B, PKM, PKP4, PLA2G2A, PLAC9, PLAT, PLAUR, PLEK, PLK2, PLN, PLVAP, PODN, PODXL, PON2, POSTN, PPP1R12B, PPP1R14A, PPP1R14B, PRCP, PRF1, PRG4, PROCR, PRSS23, PRXL2A, PTGDS, PTGIS, PTN, PTPRB, PTPRC, RAC2, RACK1, RAMP3, RASD1, RBPMS2, RCAN2, RERGL, RGCC, RGS16, RGS2, RGS5, RNASE1, RNASE6, RNASET2, RSL1D1, RXRG, S100A9, SARAF, SCARA5, SCN7A, SELENBP1, SEMA3C, SERPINA1, SERPINF1, SERPING1, SFRP4, SGCA, SH3BGRL3, SHANK3, SLC2A3, SLC38A11, SLIT3, SLN, SMOC2, SNCG, SOD3, SORBS2, SPARC, SPATS2L, SPI1, SPRY1, STAC3, STEAP4, STK4, STXBP2, TAGLN, TBC1D10C, TBX2, TBXAS1, TCF4, TESC, TGFB1, TGFBR2, TGFBR3, THBS4, TIMP2, TIMP3, TM4SF1, TM4SF18, TMEM273, TMEM88, TMOD1, TMSB10, TMSB4X, TNC, TNFRSF21, TNFSF13B, TNNC1, TNNC2, TNNI1, TNNI2, TNNT1, TNNT3, TNXB, TPD52L1, TPM1, TPM2, TPM3, TRAF3IP3, TRDN, TRIO, TSC22D3, TSHZ2, TSPAN7, TUBB2B, TYROBP, UAP1, UBA52, UCP2, VCAN, VWF, WARS1, ZFP36
Column: elife-80500-supp2.xls-SupplementaryTableS2-ensembl_gene_id
Caption: cell type present in human skeletal muscles by calculating their first principal components (eigenvectors; **Supplementary file 2**)  A combined list of the genes marking different cell types

Genes (446): A2M, ABCA10, ABCA8, ABCC9, ABLIM3, ABRACL, ACKR1, ACKR3, ACTA2, ACTG2, ADAMTS5, ADGRF5, ADGRL4, ADH1B, ADIRF, ADISSP, AFDN, AIF1, ALDH1A1, ALDH1A3, ALDOA, ALOX5AP, ANGPTL1, ANKRD2, APOC1, APOD, APOE, AQP1, ARHGDIB, ASAH1, ASPN, ATP2A1, ATP2A2, B2M, BGN, BIN2, BST2, BTG1, BTNL9, C12orf75, C17orf58, C1S, C1orf162, C1orf56, C3, C5AR1, CA3, CA4, CADM2, CALD1, CALM2, CASQ1, CASQ2, CAV1, CCDC3, CCDC80, CCL14, CCL5, CCN1, CD14, CD247, CD248, CD300LG, CD36, CD37, CD3E, CD52, CD53, CD55, CD63, CD74, CD83, CD93, CDC42SE1, CDH5, CFD, CFH, CHRDL1, CHRNA1, CILP, CIRBP, CKB, CLDN5, CLEC7A, CLU, CNN1, CNN3, COL14A1, COL15A1, COL1A1, COL1A2, COL3A1, COL4A1, COL6A1, COL6A2, COL6A3, CORO1A, COTL1, COX4I2, COX7C, COXFA4L2, CPE, CPM, CREB5, CRHBP, CRIP1, CRYAB, CSF2RA, CSRP2, CTSS, CTSW, CXCL14, CXCR4, CYB5R1, CYBB, CYGB, DAG1, DCN, DDIT4L, DES, DLK1, DOK2, DPT, DUSP1, DUSP23, EDNRA, EEF1A1, EEF1B2, EFEMP1, EGFL7, EGFLAM, EGR1, EIF3L, EMCN, EMILIN1, ENG, ENO3, ENTPD3, EPS8, ERG, ESAM, ETS1, ETS2, EVL, F8, FABP3, FABP4, FABP5, FAM162B, FBLN1, FBLN2, FBLN5, FBN1, FCER1G, FCGR3A, FCN1, FGFBP2, FKBP1A, FLT1, FN1, FNDC1, FOS, FOSB, FRMD3, FRZB, FSTL1, FXYD5, FYB1, G0S2, GAPDH, GFPT2, GIMAP4, GJA4, GMFG, GNG11, GNLY, GPNMB, GPRC5C, GSN, GUCY1A1, HACD1, HCK, HCST, HIGD1B, HLA-A, HLA-B, HLA-DMA, HLA-DPA1, HLA-DPB1, HLA-DQA1, HLA-DQB1, HLA-DRA, HLA-DRB1, HLA-E, HMGN2, HNRNPA1, HOPX, HSD11B1, HSP90AB1, IFI27, IGF1, IGF2, IGFBP5, IGFBP6, IGFBP7, IGSF6, IL2RB, IL33, IL7R, ISG20, ISLR, ISYNA1, ITGA1, ITGA6, ITGA7, ITGA8, ITGB1, ITGB2, ITM2C, JAM2, JAML, JUN, JUNB, KCNJ8, KCNMB1, KCTD12, KIF25, KLHL23, KLRD1, LAMA2, LAPTM5, LBH, LCK, LCP1, LDHA, LDHB, LIFR, LIMD2, LMCD1, LMOD1, LOXL1, LRP1, LRRFIP1, LST1, LTBP1, LTBP2, LTBP4, LUM, LY6E, LYST, LYZ, MAP3K7CL, MCAM, MEST, MFAP4, MFAP5, MFGE8, MGLL, MGP, MGST1, MKX, MMP2, MNDA, MPEG1, MS4A6A, MS4A7, MT1X, MT2A, MTHFD2, MYBPC2, MYC, MYF5, MYF6, MYH1, MYH11, MYH2, MYH7, MYL1, MYL11, MYL12A, MYL2, MYL3, MYL6B, MYL9, MYLK, MYO1B, MYOC, MYOM2, MYOZ2, NACA, NDRG2, NET1, NHERF2, NKG7, NOSIP, NOSTRIN, NOTCH3, NOVA1, NPDC1, NPM1, NR2F2, NRN1, NTM, NTRK2, NUAK1, PABPC1, PAX7, PCOLCE, PCOLCE2, PDGFRA, PDGFRB, PDGFRL, PDLIM1, PDLIM3, PDLIM4, PERP, PFDN5, PFKM, PGF, PGM1, PHLDA2, PI16, PILRA, PIM3, PIP5K1B, PKM, PKP4, PLA2G2A, PLAC9, PLAT, PLAUR, PLEK, PLK2, PLN, PLVAP, PODN, PODXL, PON2, POSTN, PPP1R12B, PPP1R14A, PPP1R14B, PRCP, PRF1, PRG4, PROCR, PRSS23, PRXL2A, PTGDS, PTGIS, PTN, PTPRB, PTPRC, RAC2, RACK1, RAMP3, RASD1, RBPMS2, RCAN2, RERGL, RGCC, RGS16, RGS2, RGS5, RNASE1, RNASE6, RNASET2, RSL1D1, RXRG, S100A9, SARAF, SCARA5, SCN7A, SELENBP1, SEMA3C, SERPINA1, SERPINF1, SERPING1, SFRP4, SGCA, SH3BGRL3, SHANK3, SLC2A3, SLC38A11, SLIT3, SLN, SMOC2, SNCG, SOD3, SORBS2, SPARC, SPATS2L, SPI1, SPRY1, STAC3, STEAP4, STK4, STXBP2, TAGLN, TBC1D10C, TBX2, TBXAS1, TCF4, TESC, TGFB1, TGFBR2, TGFBR3, THBS4, TIMP2, TIMP3, TM4SF1, TM4SF18, TMEM273, TMEM88, TMOD1, TMSB10, TMSB4X, TNC, TNFRSF21, TNFSF13B, TNNC1, TNNC2, TNNI1, TNNI2, TNNT1, TNNT3, TNXB, TPD52L1, TPM1, TPM2, TPM3, TRAF3IP3, TRDN, TRIO, TSC22D3, TSHZ2, TSPAN7, TUBB2B, TYROBP, UAP1, UBA52, UCP2, VCAN, VWF, WARS1, ZFP36
Column: elife-80500-supp2.xls-SupplementaryTableS2-hgnc_symbol
Caption: cell type present in human skeletal muscles by calculating their first principal components (eigenvectors; **Supplementary file 2**)  A combined list of the genes marking different cell types

Genes (13): ACKR1, ADGRF5, ADGRL4, AFDN, CCN1, FYB1, GUCY1A1, HACD1, JAML, PRXL2A, RACK1, SARAF, TMEM273
Column: elife-80500-supp2.xls-SupplementaryTableS2-hgnc_symbol_synonym
Caption: cell type present in human skeletal muscles by calculating their first principal components (eigenvectors; **Supplementary file 2**)  A combined list of the genes marking different cell types

Paper: PMC9988256
